Paper: PMC7919457 (part 2 of 4)
Gene lists read by software from the paper's tables and supplementary files (Rummagene). Names were converted to human gene symbols, whatever the organism studied; row order is not kept.

Column: supp_gr.257246.119_Supplemental_Table_S4.xlsx-S4C_FusionCatcher-Unnamed_2
Caption: Supplemental Material
Genes (795): IL37, GIGYF2, ANXA5, SS18L1, CREBBP, CTSS, LARP4, UGT1A6, ADAMTS19, AK7, TMEM132E, SULF2, MYBPHL, GFM1, VAT1, ABCB5, NRXN3, ACTB, KAT8, FBXW9, ASPH, COX19, AARS2, MRI1, RPL37, DGKD, TMEM238, TUBGCP2, PREX1, ETV6, OCA2, NSD2, LAP3, PSMD6, TNNT1, NABP2, CCND3, TATDN1, YARS2, TRAF3, COQ2, HSP90AB1, LIN9, BZW2, CYTH1, BTF3, MAN1A2, CD55, FXYD5, SQLE, DENR, SUMF2, KIAA1671, GAS2L3, ZNF587, SMG6, RPL3, USP22, DTNA, YWHAZ, INTS1, CHMP5, VWA1, ANKAR, DPAGT1, TRIM4, CYBA, ATP5F1B, ACTR3, MLANA, RUMY1, RINT1, CD1D, DACT3, HNRNPU, HOOK3, BCKDK, NOP58, LHPP, LRRD1, NBL1, KCTD20, SLCO2B1, MMP17, NUSAP1, MYO9A, MED1, LARS1, ZNF106, PPP1R12A, ENPP5, NUCLEOLIN, FGFR2, ARHGAP10, HNRNPA2B1, RPL14, KRABD5, FDPS, SLC6A8, WWOX, IL3RA, YBX1, PTMA, PEX26, NPM1, TKT, CYB561D1, NEIL1, ALDOA, GPI, PSAP, CDT1, PDCD6, UGT1A4, FNIP1, NOL6, PSPH, DYNLT5, LPIN1, DCT, METTL6, AFDN, TPI1, ANKHD1, HIPK1, CD46, GNAS, DLD, MED15, PRPF6, TMEM161B, RXRB, FOXP1, ZNF382, HNRNPH1, MIDEAS, SLC3A2, PPP5C, MRPS33, USP14, WWC1, TNS4, SIGLEC1, RPS24, ST3GAL4, LYST, RPL30, GATAD2A, DENND6B, PTGES2, ARPC1A, ITGB1, TALDO1, LAMC1, ATXN7, CLPSL2, FAM178B, RRP36, KIFC1, DNAJC24, ACSL3, COL9A3, NFKBIB, RPL38, USF2, ATP6V1G1, SDCBP, PABPN1, NOC4L, ZNF552, KRT19, MSL1, S100A6, CHST11, MTF2, PUS10, POLE2, MYO10, CENPV, MYL6, MAPKAPK3, ARSG, STAG3, SELENON, UQCRC1, MED6, BCAS4, RPS15A, ANXA2, PTTG1IP, PKD1, H3-3A, TCF12, WSB1, ANTKMT, CACNA1A, YTHDF2, JMY, CCNI, GSTK1, WDR72, THSD4, BOD1L1, ZNF793, PIK3AP1, IRAK1, CPT1A, TRADD, RBM6, SYT9, SUCO, INPP5E, IFITM3, TRA, PAICS, TFG, ATRAID, SRPX, MLXIPL, CTNNB1, PPIA, STT3B, ZNF221, EIF3H, EEF1A1, CSF2RA, UGT1A8, TOR1AIP2, USP3, PRPH, PSMD8, RAB7A, GPNMB, ACVR2B, ARHGEF12, DRG1, BCLAF3, GPBP1, RASSF4, IL18BP, RPL37A, THRA, BBS5, PRPF8, RABGEF1, TXNRD1, ENO1, CRKL, GCN1, COX7B, PDLIM3, ETV3, RACK1, CREB3L2, ATM, RPLP1, SERINC3, EEF1D, HAGH, CTDSPL2, STRIP2, PICK1, BRD4, LTBR, NME1-NME2, TMEM64, CAPRIN2, BICDL2, ATAD3C, VIM, APLP2, GDPD2, TRRAP, PHF6, ZCCHC18, DDX5, PRPF3, TYR, LGALS3, UQCRC2, VPS41, SLC33A2, GIMAP6, PDE8A, CD63, CALR, GSTP1, SERPINE2, CDC20B, SREK1IP1, HNRNPA1, IFI16, ETV1, PPIB, TIMP2, KIAA0513, RAB9A, TRMT2B, FAM111A, CLIC4, GNB4, LEMD3, ALOX15, UBC, AHR, OGT, GABRA2, ANKS1A, MSN, DCUN1D4, HOXC10, NEU1, NPEPPS, F2R, GDF15, TREM2, RAD51C, SPTLC1, TANC2, KIF18A, MORF4L2, TP53I3, PRRG4, PDIA6, SLC7A2, KIFC2, CD81, SACS, CASP7, STIP1, FOXRED2, PGGT1B, SMARCC1, ABHD14B, CD44, EIF2D, TMPO, DCAF16, CA6, ZNF707, VWA5A, LRRFIP1, REG3G, ETV5, RAB37, EMC3, TPD52L2, PHKB, FKBP1A, PLG, SIGMAR1, HMGB3, APP, SQSTM1, PSMC1, VCP, TMSB10, GBF1, QTGAL, UBR4, KRT4, CDK5RAP3, ORMDL1, ZNF322, N4BP3, ZNF99, MYO6, UCHL1, SUMF1, SRSF3, TMSB4X, ASAH1, SPON1, ARRDC1, PHLDA1, C1QTNF1, PRDM6, EVA1C, ANAPC7, PROSER3, SGK1, CD84, RPS29, TIMP1, UNC5CL, EXPH5, CTNNA1, OSBPL9, AHCYL1, TYRP1, POTEI, CRELD2, VMP1, TEX13A, FTH1, MRGPRX3, PABPC1L, VGLL4, SENP6, ACTG1, TMEM33, CRTAP, PDPR, ZBTB9, MAPK1, ARRB1, CSDE1, TSN, IGK, SUN1, SMARCA4, AKT2, NCOA3, PRRG3, SOX5, PLPBP, POC1B, TJAP1, TOB1, EIF3G, NOP9, LGALS3BP, MYO9B, ZMYND8, CREG2, LIN52, WDR90, DHX40, RPS10, TMED8, SNRPG, FN1, TUBB, KANSL3, TMPRSS2, RPLP2, VPS13B, ATAD2, THAP11, RAPGEF5, AMOT, CYTIP, KLHL12, CHTOP, TRIM51G, MTRF1L, RPS6KB1, ARPC1B, HERC4, DAP3, GSN, RABGGTA, SVIL, TAF15, ATP5MC2, BRCC3, ZMYM6, TAX1BP1, EML4, CHD7, LAMP2, PIF1, UPK3B, TRAP1, SLC35E3, SEC11A, RPL27, SDHAF4, BLVRB, ZBED4, TBC1D24, SARNP, FTL, ARHGEF4, MASP1, FARS2, PLCG1, BRAF, RBM3, NFATC4, RPL36A, FOSB, RTN4RL1, CCDC125, ARNT2, PCMTD2, EIF4G2, WWTR1, HOXD3, EEF2KMT, PRAME, BCAS3, CD2AP, TSPAN14, TTLL3, MYO3B, RBM26, PTPRG, RPS12, TEP1, NELFB, RBM25, ZBTB25, NOTCH1, KIRREL1, HCAR1, SMIM26, URB1, RPN2, FANCA, RSBN1, APPL2, MARCKSL1, GATAD2B, PPM1D, RREB1, TRIM3, KHDRBS2, CBX3, DBNL, S100B, RPL8, ECHDC2, RPL7A, ATP5F1A, RPS11, MEAK7, ARFGEF2, ASB16, GPRC5A, CA5A, TSLIG3C, EWSR1, ZDHHC20, TRIM37, UBE2V1, GAPVD1, DVL3, ECI2, DERL1, CA12, EEF2, MED12, ATP1A1, TIMP3, SYTL2, OAZ1, PRR11, GPR137, KCND3, BSG, IRF2BPL, CRYBB2, KRT8, TAF4, PCNX4, HMGB1, USP31, TNFRSF14, EEF1G, ARIH1, DDOST, SLC25A24, RPL35A, PMEL, BNC2, TEX14, ANKRD11, TBL1XR1, PFKFB4, FLI1, CYCS, RASAL2, SLC45A3, ALK, SRR, LDHB, RAD18, RNF152, VRK2, PHYHIPL, RARA, TRB, ATP9A, MMP25, LIX1L, RRAS2, PLD2, P4HB, WDR70, YWHAB, ACP5, KRTAP5-2, ALDH1A2, SPP1, CYRIB, RBMX, POLR2H, ARHGAP5, PELP1, GREB1, PTP4A2, RBM47, WBP4, GALP, EFTUD2, POLR2F, NID1, MPV17, MYL12A, EIF4B, SKA2, OSBPL2, COMMD2, QKI, PIBF1, KRT18, CLK1, ALDH16A1, CCDC137, TAS2R14, THAP8, CPSF6, AKAP9, UGCG, RET, POLR2J3, KIAA2012, NRP2, PTPN14, PLGLB1, PLBD2, TXNDC5, MICOS10-NBL1, POP1, PRKRIP1, TTLL4, SLC25A3, GRIN1, MCCC2, SDC3, GDPD1, GFRA1, CLCA1, DDX17, TRIOBP, RPL39, SLC51A, PARD6B, RPL11, HES2, HMOX1, TMEM192, ATF1, TPTE, UBE2D3, POM121, KIF18B, SELENBP1, PVALB, SLC25A43, REV1, MBNL3, LENG8, HOXC6, WNT6, SEPTIN8, RDX, CTSB, TBC1D7, WIPF2, MINK1, TMBIM6, EIF1, MICALL2, PILRB, STX6, GSE1, VAV3, SND1, FAM86B1, VOPP1, ADGRG1, TAF13, SOX10, TBC1D13, PAPOLA, CELF5, IRS2, CD74, MPND, NUTM1, SPATC1L, CRLF2, INTS10, TXLNG, MALT1, TBC1D5, UEVLD, RPS6, TOX4, ATXN7L3, CROCC, HSP90B1, LDHA, RPS27, TPT1, DDX42, TNPO2, ETFA, EMP2, IGFBP5, KISS1R, TAPBP, CAMK1D, FXYD3, CALU, RBAK, STARD9, RPS19, THRAP3, SF1, CHAD, MKRN1, TPRX1, FUT1, FAM177B, SNU13, LMNA, KLHDC4, BRI3BP, CSE1L, RRAGB, RYR1, OTUB1, PLOD2, ITGA3, TLE1, ACTN4, ACACA, STX16, MATCAP1, NF2, KCNH5, THAP6, VHL, GSPT1, ST13, CMC2, ELP2, DCAF7, ILF3, RAB11FIP3, MAMLD1, VAPB, ORMDL2, CYSTM1, BANK1, AHCY, CSMD2, SDF4, RPS4X, NAV1, MTCL2, HMGN1, NSUN3, PPM1F, PIN1, ITGB5, SDHA, RANGAP1, NME2, CPED1, GIPC1, GAPDH, VCL, RPS17, INPP5F, NOX5, RPS18, ZNF493, GOLGA4, NTRK3, TMED5, EEIG1, PAX5, RPL31, NUP98, DEPDC1B, UACA, KPNA2, CCND1, E2F4, ARSA, THBS2

Column: supp_gr.257246.119_Supplemental_Table_S4.xlsx-S4C_FusionCatcher-Unnamed_3
Caption: Supplemental Material
Genes (767): ARHGEF12, P3H4, VCL, MAN2B1, IFI35, RBM6, IL32, RPS2, SRSF10, ALK, MTMR8, PLCXD1, GSDMB, FXYD5, SYNRG, WSB1, ANKRD44, RIDA, MAST2, EWSR1, CERS5, METTL2B, LGALS3, KLF5, FUZ, CLPSL1, RAE1, FLG, CALD1, PIF1, BBS7, CCDC125, MRPS33, NIBAN1, MS4A4E, TKT, SET, MACROD2, ZNF83, PILRB, CA4, MSN, E2F4, DHPS, MAPDA, PHACTR4, SOX10, CALML6, SYTL2, TIMM17A, MATCAP1, RASA1, GSN, PLGLB1, SND1, HMG20B, ARMC6, GAN, ATAD3B, ARSB, ANAPC7, PSMC1, CANX, RELL2, AP1M1, AP3S1, ITGA6, ENTPD4, AP2M1, TSLIG3C, FERMT3, FAM86B1, PKIB, ATP6V0C, RAB6A, DDX24, NPR2, DAP3, GPNMB, RPL37, AARS2, CA5A, KCTD1, CEP250, GBP7, ELOVL7, GAPDH, CAMSAP1, CTSA, VMP1, MYO5A, TMEM31, FKBP1A, RNF7, SRSF8, DBN1, SLC27A6, OSBPL2, MAP7D2, OSGEPL1, HMGB1, YBX1, RFC5, RAB7A, NSD1, PAFAH1B1, PTRH2, ATAD2, S100A1, ARHGAP8, MSH6, CSDE1, CD22, ST3GAL6, TEX9, SERTAD3, SLC6A8, ADAM22, ITPRID1, CPED1, DUSP4, TOP1, GABRE, APPL2, BBS5, RTN4RL1, CKB, TM2D3, PTMS, SPATA9, CYP4F8, CCAR1, VPS41, EMC3, FOXP1, DDOST, SOX5, RAD51C, VGLL4, HOOK3, YWHAE, KAT8, HCFC1R1, PSAP, P4HA1, ULK1, SMIM22, FAM133B, TPT1, ANXA1, ABCC1, PRR5-ARHGAP8, GUCA1A, RPL37A, CAPN15, GFRA1, ATXN7, PTPRN, ETV6, CBX1, DENND2C, SRSF5, CBX5, ZUP1, NCOA3, LMLN, TSC22D4, CCDC112, PARD6B, HOXC6, H2AX, SPP1, PIK3R2, SUPT3H, ZNF587, YWHAZ, ORC2, SLC3A2, BRD4, TRMT2B, MAPK15, OFD1, SMG1, NOC4L, SHISA6, LGR6, DDX17, HPRT1, TMEM87A, PURA, MTCL2, PRICKLE2, MAN1B1, THAP8, ZNF493, FAM78B, HP1BP3, PCGF1, ARID3A, PSMC5, RP1, CASC3, KIF25, ASAP1, DHX40, COMMD2, UCN, HNRNPA1, TRB, CRELD2, CDC42EP1, DUX4, ILF3, RNF5, ATF1, PDPR, FOXRED2, FTCD, ATP2A2, GDF15, RAC1, MCRIP2, COL7A1, MAU2, MYO10, HBS1L, GNG7, SUN1, CLEC2D, FUBP1, DPM2, AMZ2, MATN2, IARS2, USP14, TMSB10, GNS, GTF2H3, OIP5, AMPD1, PAX6, FMN2, OTUD3, VIM, ANP32B, SLCO2B1, RGL4, MEIKIN, ZFP36L1, LNX2, SKA2, CHMP1A, CSHL1, HNRNPD, TMEM59L, SP4, SDHA, IGK, SPG7, GLDN, RBM47, KPNA6, SNRPC, PABPN1, DNM3, NHERF1, ZNF207, PLPPR5, TUBA1B, PEX13, GRPEL1, RPS6KB1, GSTK1, GK5, MUC3A, CDT1, IL3RA, CNR1, EHMT1, PLK1, TAOK1, RHOA, CALR, IKZF3, SKP1, GPR37L1, MMP19, SMAD2, PRRG3, BCAR1, TNKS, FGFR2, PAOX, STX16, LRRC69, GBGT1, SLC25A5, WDR70, GREB1, EIF4G2, CTNNB1, ARNT2, TFAP2A, NUCLEOLIN, PPIA, RET, ATP5MC2, FAM171A2, LDHA, CPNE1, DCLRE1B, OR10K2, LIN52, HSP90AA1, SGK1, LYST, PKIA, NIF3L1, PAPOLA, TMPO, FBXO5, PDAP1, RORC, HCAR1, TRIML2, MLANA, WDR90, CBX6, BARX2, WWOX, CCND1, PKM, ZFP64, POGLUT3, AGO3, MSI1, JAK2, TIMP3, ACTG1, ABCB5, RPS18, PTGER1, TAC1, SLC25A51, CACNG5, ABRAXAS1, YWHAB, MTFR2, CCDC62, PLG, TRIB2, FLOT1, NUTM2G, TBCCD1, KCNK4, SMG6, FRMD4A, NUP214, KCTD20, UBQLN4, PDE9A, KRTAP5-1, LTB4R, GJC3, NDUFB2, SGSM2, PPP1R16A, PGK1, USP32, TACR1, TNFRSF10B, PTPRG, UNC5B, RACK1, PLS3, EVL, ZC3H12D, EPHA1, SENP6, BRIP1, TRRAP, BNIP3L, SRR, AKT1, CHIA, ATF3, RAB2A, ACTB, CARM1, CATSPERZ, TOR4A, CRYBB3, RAD54L2, GOLGA4, AHNAK, KIAA2012, TNS4, NEMF, SYNJ2, EFCAB13, COL9A3, THOC7, PDCD6, HNRNPUL1, STAC2, ODF2, SCARA5, CCND3, MAGED1, RBMX, MCC, ITGB1, RNASEK, CLCN5, FGFR1, ANKRD13A, ERBB3, ICOSLG, CD59, SH3RF3, DCBLD2, SLC35E1, PPIC, PRR11, NECAP2, PTPDC1, AK7, SAC3D1, PICALM, BCAS3, DEGS2, ZNF875, ACIN1, TPTE, NPTX2, SNF8, GNAS, KIAA0513, POTEI, SYAP1, NBPF1, ZFTRAF1, DTD2, GRIN3B, TFF1, MLPH, TOP2B, SPNS3, MINK1, APH1B, ARPIN, PAICS, ACTN4, WWTR1, AQP3, LRRC14, HSP90AB1, HAPLN4, CSNK1E, ST6GAL1, CBLN4, REG4, STXBP4, ETF1, RABGAP1, TANC2, PLAC8, MRM2, GTF2H2C, KRT18, FN1, EEF2KMT, TMEM230, PDXDC1, B3GNT9, SREK1IP1, MICALL2, EEF2, AKAP9, ELP2, CD63, BLTP3A, NABP2, BRAF, RIC3, HPX, INO80E, MAP4K2, CRLF2, XAGE2, FHIP1A, SYNPO, SAFB2, PIGT, ZNF3, ADRM1, UPF2, ANO6, MED15, RFX1, EDNRA, HSCB, ARIH1, THBS2, TCEA2, FXR1, RMND5B, SDC3, BRINP3, OSGEP, COX5B, CRYL1, FLYWCH1, GABRA2, CNGA4, FHL1, RBM3, PRRG4, TAF13, FCHO1, TSPAN13, NUP50, PHC2, ELOVL4, CTSZ, MLXIP, NPM1, ADPGK, KRT19, HAGHL, LIMD2, SNRNP200, ZFYVE21, ITGB1BP1, ADAM8, PDE8A, SEC61A1, NUP210L, EVA1C, UGCG, PPARGC1B, ROS1, GALNT3, SV2A, ASL, PRKCSH, DCT, MIS18A, GSDMA, INPP5F, LAMP2, DUSP6, ETV1, CASP3, POLR2C, ABCC10, MXI1, WNT10A, CFL1, CDK2, MRI1, G6PD, IGSF5, DYNC1H1, IQCK, DNAJC22, VEPH1, MFGE8, RPL13, ANXA5, CLTA, ACLY, NAP1L1, CEACAM4, BANK1, NUTM1, LRCH3, OXTR, PCDH1, BCAS4, TXN2, PYGM, AXDND1, AMT, MCAM, SEPTIN10, PDIA3, HSPA4L, HERC4, RPL36A, COPA, EIF4B, IL11, F2R, MVK, TCTN1, TRIM37, PTMA, GIT2, TUBB, DNLZ, NFIX, NPIPB4, PSME4, MYL12A, MAML2, OGDH, GBP5, TBC1D2B, RPL4, PARP6, DYNC1I1, RPS10, IZUMO1, NAPRT, PRDM6, ATP1B4, DESI2, SEMA4C, CLCN6, LMNA, EIF3H, SPRED3, PCBP2, AP4S1, TMEM69, CCDC159, RPL31, SYTL1, ATM, IL17RD, TAOK3, SMIM26, CD44, ZNF654, ZMYND8, RPS29, TRA, CELF2, PABPC1L, MIER1, MEIOB, TAF15, IMPDH1, HMGB3, NYNRIN, NFX1, TBX2, ETFB, RPL7L1, CSF2RA, RGS1, MOCOS, ZKSCAN1, SLC9A8, PTPN22, PIGP, IRAK3, MAGOH, PPM1E, MYO1C, DNAJC5, CCN5, UBA1, HARS1, NTRK3, MAZ, NEDD9, MED12, ZNF557, TSPAN14, ZNF782, OPRD1, VTI1A, SP9, ING4, TGM1, EIF4E2, KRR1, NARS1, LRRFIP2, COL11A2, EIF3G, CLIP3, ATXN3, ISG20L2, TFDP2, POM121, SRPK2, SDHAF4, STAT6, KCND3, SYT15, EIF3B, EML4, SEMA3B, ACTN2, CPSF4, TOX4, APP, TYR, FLI1, SWAP70, PMS2, NCK2, SLC17A1, CLEC7A, RABGEF1, EMCN, SMYD4, MYH9, ELAPOR1, MYO19, TMBIM6, KLHL35, AHR, KLHL12, UBXN4, LYPD8, SMKR1, GTF2I, ACVR1, ICAM1, SYT1, PLCD4, DCAF7, SERPINE2, TRAP1, KRT8, CCDC89, ZNF99, CCNE1, RPL8, RAD21, LIMS1, DCAF16, PIGF, PPP1R1C, EPN2, MCF2L2, ESRP1, CCDC63, SULF2, PLXNB2, PRPF3, RGS17, SLC7A10, CAPZA2, CNBP, IRF2BPL, NEK4, ERBB2, EEF1A1, COPG2, PLEKHB2, SHC2, ST3GAL4, DYNLL1, KIAA0319L, TM9SF2, MARK3, BCAS1, MORF4L2, RFWD3, PPM1G, LAMB1, NFKBIB

Column: supp_gr.257246.119_Supplemental_Table_S4.xlsx-S4C_FusionCatcher-Unnamed_12
Caption: Supplemental Material
Genes (796): SQSTM1, MPND, SUMF1, CA5A, ADGRG1, PAX5, RPS4X, NOTCH2NLA, NOP9, SLC33A2, WWOX, CAMK1D, TSPAN14, PABPN1, H3-3A, IRF2BPL, UQCRC1, TMED8, DPAGT1, PSAP, MMP17, MYL6, CTSS, DENR, NUCLEOLIN, LGALS3, INTS10, CDK5RAP3, SDCBP, LTBR, RABGGTA, ASPH, GIMAP6, CHMP5, RPS24, PCMTD2, FARS2, MYBPHL, N4BP3, HNRNPU, PREX1, DCAF16, C1QTNF1, ENO1, NUSAP1, MATCAP1, RBM3, TRIM37, HSP90AB1, ENPP5, ATP9A, RBMX, EXPH5, PIN1, HNRNPH1, FAM178B, APLP2, HAGH, ATP6V1G1, THRAP3, TOR1AIP2, MYO9A, MSN, UPK3B, STIP1, PDLIM3, SEC11A, NPEPPS, KRT4, PPM1D, BCLAF3, MIDEAS, PSMD8, BCAS4, ETFA, TBC1D13, MYO10, SIGMAR1, POC1B, IL3RA, ETV1, TXNDC5, GDF15, NUP98, ITGA3, TEX14, ASB16, MLXIPL, RBM25, TRAP1, BRAF, UEVLD, ITGB5, ACVR2B, ECHDC2, NELFB, LAMC1, ITGB1, VOPP1, CYTH1, RPL31, INPP5F, STX6, SARNP, MICALL2, RAB37, PFKFB4, SLC6A8, ZBTB25, USP31, GNB4, SDC3, MRGPRX3, ARHGEF12, SPTLC1, GFRA1, COL9A3, LEMD3, CTNNA1, GPBP1, BBS5, UGT1A6, UBE2D3, TRRAP, SLC3A2, EEF2, GDPD2, VWA1, BTF3, RASAL2, S100B, SNRPG, GRIN1, RPL37A, KANSL3, KRT18, TMSB10, DVL3, CYTIP, CD46, FOXRED2, TYRP1, EIF2D, RBM26, TRIM4, RPS10, FXYD5, CD1D, RDX, UGCG, DDX17, ANXA2, EMC3, MRPS33, KLHDC4, CACNA1A, BOD1L1, RAB11FIP3, SYTL2, NFKBIB, SPATC1L, RACK1, CTNNB1, FAM177B, GBF1, GSN, KHDRBS2, PRPF3, AARS2, HMGN1, EIF4G2, RPLP1, PABPC1L, EIF4B, RAD51C, RRAGB, CRYBB2, TMPRSS2, TYR, ETV5, OSBPL9, ZNF493, GIPC1, EEF1D, RPL27, CASP7, VCL, BNC2, AKT2, POM121, ALK, TKT, PDIA6, MRI1, TMEM161B, SCYGR2, SQLE, PRPH, DLD, RPL7A, WIPF2, PLBD2, CCDC125, TMEM64, LIN9, TRADD, DYNLT5, AHCYL1, VHL, OGT, CLCA1, HNRNPA2B1, TTLL3, PAPOLA, GAS2L3, TMEM238, RUMY1, ARPC1A, PPIA, GATAD2A, TNS4, KPNA2, POLR2F, TPTE, ANTKMT, HOXD3, KIFC1, CELF5, YWHAZ, ARFGEF2, RPS27, FANCA, PLPBP, SKA2, CAPRIN2, MKRN1, DTNA, PELP1, RPS6KB1, CRTAP, PTTG1IP, CBX3, LARP4, ACTB, USP22, KIF18B, HMOX1, MALT1, WNT6, HNRNPA1, GREB1, RPS29, NEIL1, FLI1, WWTR1, MYL12A, USP14, CREBBP, TBL1XR1, RBM47, ARLN, MSL1, TRIOBP, ATF1, PLGLB1, POLE2, SRSF3, PARD6B, GPI, CRKL, DEPDC1B, CREB3L2, DNAJC24, MAPKAPK3, NUTM1, TAX1BP1, KCNH5, HSP90B1, PROSER3, ZBED4, EEIG1, AK7, KLHL12, SLC25A43, CD55, CD2AP, TXLNG, P4HB, UBR4, ACTR3, ORMDL2, PRKRIP1, ARRB1, LRRFIP1, TPRX1, FOSB, RPL39, NFATC4, TMEM132E, VWA5A, RREB1, MASP1, ARSG, CLK1, HMGB1, WSB1, TMBIM6, DDX42, DBNL, KIAA0513, WDR90, MYO9B, ATXN7, RSBN1, CALR, HIPK1, ABHD14B, CROCC, TAF4, QKI, TALDO1, GSTK1, TUBGCP2, KIRREL1, CD44, TBC1D24, PRAME, TIMP1, UBE2V1, HERC4, EML4, ARRDC1, IFI16, RBAK, SOX10, ALDOA, RRAS2, FGFR2, PDCD6, MARCKSL1, PLG, LENG8, TMEM33, RPL11, CHD7, PKD1, CHAD, STARD9, WDR70, GALP, COX7B, CLIC4, CRLF2, TPD52L2, PILRB, RPL30, UGT1A8, RASSF4, CD63, VAV3, KRABD5, ATAD3C, PIF1, SMG6, SENP6, SMIM26, BSG, FAM111A, NTRK3, AHR, GAPVD1, LIX1L, LRRD1, NOC4L, ZNF793, ZNF322, CCND3, ATM, SIGLEC1, RPL36A, ACSL3, ST13, ECI2, OCA2, ALOX15, CSF2RA, BRI3BP, SDHA, PVALB, TAF13, SLC45A3, ZNF106, WDR72, RPS12, SRR, TSN, CD81, SOX5, MINK1, PCNX4, RPS19, NSD2, SMARCC1, PAICS, CENPV, MED6, LDHA, PSPH, PTPN14, PEX26, COX19, SNU13, KISS1R, NME1-NME2, S100A6, GATAD2B, TPI1, ATRAID, FNIP1, ZDHHC20, TOB1, SARS1, RBM6, RTN4RL1, KIAA2012, PPM1F, ASAH1, TOX4, LARS1, DENND6B, SLC25A3, GSPT1, RANGAP1, GSTP1, NF2, USF2, FBXW9, SUCO, IGFBP5, MPV17, SLC7A2, TSLIG3C, NID1, PPP5C, LYLDT1, RPL37, PRRG4, LGALS3BP, NAV1, IL18BP, EEF1G, KRT19, ACP5, YARS2, FOXP1, CCNI, DRG1, SDHAF4, DDX5, BICDL2, TRMT2B, DACT3, FUT1, ATP5MC2, GDPD1, PTGES2, BLVRB, MYO3B, SERPINE2, IFITM3, RAB9A, DCAF7, YBX1, AHCY, TUBB, INPP5E, PRDM6, TATDN1, TRAF3, SYT9, POLR2H, TRIM3, SREK1IP1, CALU, BRD4, NPM1, ZMYND8, CREG2, CYCS, MTF2, SS18L1, NME2, C10orf88, AMOT, MAPK1, CA6, ORMDL1, EFTUD2, PRR11, VPS13B, PSMD6, GABRA2, THAP11, ALDH1A2, NABP2, PIK3AP1, SPON1, SUMF2, KIAA1671, VAT1, MED1, ILF3, MEAK7, RARA, ANKRD11, ARPC1B, CPSF6, RYR1, FTL, ARHGEF4, ZNF587, SLC25A24, TXNRD1, KIF18A, E2F4, GFM1, IRS2, CSMD2, UBC, KRTAP5-2, SDF4, VPS41, PIBF1, RAB7A, TLE1, GOLGA4, RXRB, IL37, F2R, CHTOP, PPIB, BCAS3, KCND3, CD84, TTLL4, SERINC3, TCF12, PTP4A2, APPL2, KCTD20, MBNL3, EIF3G, SULF2, LDHB, PGGT1B, PMEL, ST3GAL4, FDPS, SLC35E3, TNNT1, DAP3, VGLL4, GIGYF2, SLCO2B1, ATP5F1A, DERL1, RPS18, GAPDH, LPIN1, BANK1, CSDE1, ELP2, LAMP2, PSMC1, REV1, PRPF8, RPL38, MORF4L2, KRT8, ATAD2, TANC2, ZBTB9, STRIP2, UNC5CL, TAF15, EVA1C, PPP1R12A, YWHAB, MAN1A2, TAPBP, COQ2, RPL35A, TNFRSF14, RNF152, VAPB, THRA, ACACA, ABCB5, PLD2, CSE1L, WWC1, RPN2, CHST11, NOL6, MTRF1L, ATP5F1B, THAP6, ZMYM6, LOC122455342, SRPX, RPL14, HMGB3, AFDN, MYO6, ANKAR, ANAPC7, PDE8A, RPS17, YTHDF2, REG3G, SEPTIN8, ZNF99, HOOK3, QTGAL, POTEI, IRAK1, ARHGAP5, RAPGEF5, TMSB4X, OTUB1, ACTG1, TNPO2, ANKHD1, EWSR1, ARNT2, NOTCH1, CCDC137, REX1BD, GCN1, CRELD2, PHYHIPL, FAM86B1, CDC20B, LMNA, TBC1D5, MMP25, RABGEF1, BCKDK, UCHL1, STAG3, LIN52, THSD4, LAP3, LYST, CYBA, OAZ1, DDOST, GPNMB, RPS6, THAP8, ARHGAP10, CCND1, PICK1, RINT1, CTDSPL2, CLPSL2, URB1, ARIH1, NOP58, PLCG1, PTPRG, ANKS1A, EIF1, ETV3, UACA, ZNF552, ZCCHC18, AKAP9, DCT, ZNF382, EEF1A1, ANXA5, NRXN3, THBS2, POP1, PHLDA1, HES2, TMEM192, TIMP3, GPRC5A, PRPF6, EEF2KMT, ARSA, PDPR, RPS11, APP, NCOA3, VRK2, TMED5, SND1, PLOD2, TIMP2, BRCC3, ZNF221, TJAP1, RAD18, RRP36, CDT1, TP53I3, NEU1, SVIL, SELENBP1, VMP1, TREM2, HOXC10, NRP2, RPL8, SLC51A, STX16, PRRG3, ALDH16A1, TEX13A, BMERB1, ATP1A1, TRIM51G, PHF6, VCP, TPT1, USP3, SF1, FTH1, UGT1A4, GNAS, NSUN3, UQCRC2, GSE1, INTS1, CYB561D1, EMP2, ATXN7L3, FN1, PTMA, VIM, CD74, PUS10, JMY, RET, CPED1, DCUN1D4, HOXC6, ETV6, KIFC2, OSBPL2, CA12, RPL3, DGKD, CTSB, STT3B, MTCL2, DHX40, HCAR1, RPS15A, TFG, CYSTM1, MCCC2, MAMLD1, CMC2, GPR137, MED15, C20orf204, MED12, KAT8, SACS, EIF3H, SMARCA4, FKBP1A, MLANA, ZNF707, SELENON, BZW2, LHPP, SPP1, COMMD2, FXYD3, TMPO, SGK1, ADAMTS19, CPT1A, METTL6, PHKB, ACTN4, WBP4, RPLP2, SUN1, CYRIB, TEP1

Column: supp_gr.257246.119_Supplemental_Table_S4.xlsx-S4C_FusionCatcher-Unnamed_13
Caption: Supplemental Material
Genes (772): TRMT2B, OSGEPL1, DNLZ, CSNK1E, PPIC, PCBP2, ITGB1, TAF15, SMG6, RNF5, TMEM31, PEX13, ETV1, CDC42EP1, PIGF, PSMC1, LDHA, SLC3A2, YWHAE, CTNNB1, PABPC1L, RPL31, PKIA, KRT8, RFC5, CPED1, ILF3, SRPK2, CCDC62, RPL13, OFD1, SDHA, C10orf88, ENTPD4, MEIKIN, NDUFB2, CDK2, CALD1, DHX40, IL32, IZUMO1, PIGP, CNBP, KLHL35, GABRA2, BCAS4, POLR2C, PURA, PDXDC1, THAP8, PIF1, IMPDH1, NCK2, CRELD2, GK5, CARM1, ATF1, KLF5, STXBP4, ACLY, COL11A2, MXI1, VCL, RBM47, SLC17A1, NPIPB4, KRT19, PLG, HP1BP3, FGFR1, IL3RA, FHL1, SEMA3B, RGS1, LYPD8, PICALM, DYNC1I1, GFRA1, SMYD4, TBCCD1, HPRT1, HNRNPUL1, ARID3A, PRKCSH, MCRIP2, MYL12A, RPS2, POGLUT3, TBX2, KPNA6, MAP4K2, ELOVL7, GRPEL1, NECAP2, RABGAP1, WSB1, PDE9A, SDC3, TNKS, ZNF99, ZNF654, ARHGAP8, PCGF1, MRPS33, IARS2, PLK1, PARD6B, GJC3, ST3GAL4, ANAPC7, LIN52, PLPPR5, DCAF7, CBX5, EEF2KMT, EML4, ACTB, PDIA3, PPM1G, PSAP, PRR11, BBS5, FBXO5, INO80E, TNFRSF10B, BANK1, DCBLD2, GTF2I, ZNF875, TRAP1, ETV6, MSI1, ORC2, MAST2, TPT1, CBX6, GAN, ACTN2, PPIA, PAFAH1B1, PTGER1, GOLGA4, HSP90AA1, TSPAN13, NEMF, NFX1, RABGEF1, FN1, SRSF5, PGK1, POM121, CASC3, SEPTIN10, RGS17, CALML6, PCDH1, TXN2, RAE1, NUP50, NCOA3, IL17RD, LGR6, UNC5B, KCND3, HSCB, GSTK1, ZC3H12D, DCAF16, ASAP1, EMC3, MRM2, PLS3, SEC61A1, ZFP64, AP1M1, MCC, GSDMB, SNRNP200, HPX, HCFC1R1, TEX9, DDX17, CERS5, KRTAP5-1, PILRB, PTPDC1, TSC22D4, CNGA4, OXTR, ZNF3, ZNF83, SET, FLYWCH1, GAPDH, FXR1, TYR, GSN, BRINP3, FAM133B, PKM, AHNAK, ATP1B4, NTRK3, TRIML2, SEMA4C, MTCL2, TNS4, SLC35E1, NAPRT, ZNF782, SYNPO, DCLRE1B, NBPF1, IGSF5, SP9, LIMS1, C21orf58, DEGS2, TCTN1, CLPSL1, PAX6, CLCN6, RP1, LMNA, FUZ, SNF8, WDR90, NAP1L1, ANXA5, OSBPL2, EIF4G2, GIT2, SHC2, FRMD4A, TUBA1B, NUP210L, VGLL4, FLOT1, TAOK1, BRIP1, RBM6, SKA2, PAOX, CLTA, DYNC1H1, HMGB3, MAGED1, DESI2, RPL36A, SOX5, MATCAP1, SREK1IP1, PDE8A, EFCAB13, LAMB1, ADRM1, USP14, SYAP1, PPP1R16A, KIAA0319L, CALR, VPS41, SWAP70, NABP2, BLTP3A, ZFYVE21, ITGA6, RASA1, ACIN1, LOC124903372, FAM86B1, PARP6, PLXNB2, CLCN5, NARS1, COL7A1, F2R, YWHAB, ATP6V0C, FKBP1A, STAT6, EMCN, SGSM2, PIK3R2, DENND2C, NIF3L1, NOPCHAP1, CCDC125, RHOA, RPL37A, KRR1, SLC27A6, VIM, S100A1, ODF2, ST3GAL6, LNX2, SMKR1, DBN1, VTI1A, SERPINE2, NEK4, BCAR1, RNASEK, ATXN7, DDOST, CAPZA2, EVA1C, ING4, EPN2, MCAM, BNIP3L, TUBB, WDR70, DNAJC5, RAB2A, FAM78B, PTRH2, SMG1, MIER1, AQP3, MUC3A, CYP4F8, GREB1, KAT8, ARSB, GBP5, PLAC8, ITGB1BP1, RAB7A, ATF3, KIAA0513, PLEKHB2, SMIM26, CA5A, GTF2H3, MEIOB, RTN4RL1, TAOK3, ACVR1, CCDC112, ABRAXAS1, PPP1R1C, TMSB10, AK7, RIC3, MAML2, ASL, GNG7, NFKBIB, TPTE, PTMA, MAPK15, GTF2H2C, ELP2, COPA, MIS18A, PHACTR4, TOX4, BRD4, SAC3D1, TFAP2A, PPM1E, ROS1, ATP2A2, CNR1, CBX1, HSP90AB1, TSLIG3C, SRSF10, CELF2, PDPR, FMN2, MMP19, TBC1D2B, YBX1, LYLDT1, NUP214, GDF15, SNRPC, SYTL1, CD63, MAP7D2, ATAD3B, SP4, RPS6KB1, STX16, TOP1, MYO19, CRYL1, TFDP2, NHERF1, OSGEP, MVK, E2F4, COMMD2, DPM2, MYO5A, SYTL2, MAPDA, SERTAD3, CSHL1, MRI1, H2AX, CSF2RA, LMLN, THOC7, RPL7L1, KIF25, DUSP6, UBA1, ZMYND8, TM2D3, RFWD3, CDT1, OTUD3, DTD2, IRAK3, AP2M1, EIF3B, PIGT, RBM3, COL9A3, RET, SGK1, ACTG1, BCAS1, MAGOH, CANX, PTPN22, ZNF587, CHIA, RFX1, CPSF4, MACROD2, PSMC5, CD44, MED15, P4HA1, JAK2, DCT, MYH9, TM9SF2, TRIB2, CCDC89, FCHO1, MFGE8, UBQLN4, GPR37L1, SMIM22, HOOK3, CRYBB3, RAD51C, HBS1L, ZNF557, CCDC159, GSDMA, LRRFIP2, CTSA, DUSP4, NUTM2G, ARIH1, UPF2, IL11, MLANA, APH1B, PRR5-ARHGAP8, SYT1, NOC4L, GABRE, SCARA5, BCAS3, RACK1, FOXRED2, TMPO, EVL, BRAF, FHIP1A, HSPA4L, CD22, CRLF2, MAN1B1, RAD54L2, CLIP3, RMND5B, SPATA9, FLI1, LTB4R, PDAP1, RELL2, TGM1, DHPS, EEF1A1, PDCD6, TMEM59L, EWSR1, KCTD1, ARMC6, NPR2, NIBAN1, CLEC2D, ABCC1, OIP5, FERMT3, TRIM37, COPG2, ESRP1, MSN, SPP1, HMGB1, STAC2, AHR, MORF4L2, SLC9A8, ANXA1, SULF2, FUBP1, GBP7, FXYD5, TMEM230, EIF3H, BBS7, RPL37, MS4A4E, RORC, FGFR2, C17orf107, GBGT1, SLC6A8, LRCH3, KCNK4, GNS, HMG20B, EEF2, HARS1, RGL4, CTSZ, MLPH, UCN, TAC1, RNF7, ABCB5, MINK1, FTCD, ETF1, DNM3, TFF1, XAGE2, MLXIP, LRRC69, ATAD2, TRRAP, SV2A, SUN1, PRRG4, LRRC14, CCNE1, PAPOLA, AMPD1, SND1, SHISA6, REG4, MYO1C, TOR4A, NYNRIN, MTMR8, CEP250, ATP5MC2, DYNLL1, PTPRG, SYNJ2, RPL4, ARNT2, RAB6A, ITPRID1, IFI35, FLG, ARHGEF12, CATSPERZ, RBMX, SDHAF4, TIMM17A, TANC2, APPL2, RPS29, CD59, DUX4, CFL1, CASP3, GALNT3, HAGHL, AGO3, RAC1, RIDA, KRT18, MTFR2, PYGM, GPNMB, ACTN4, TAF13, ANP32B, CSDE1, PPARGC1B, PSME4, OR10K2, CPNE1, ARPIN, SYNRG, ERBB3, ANO6, PHC2, OPRD1, ST6GAL1, ICAM1, PRDM6, EHMT1, APP, MYO10, KLHL12, ZFP36L1, TCEA2, FOXP1, TMEM69, KIAA2012, CA4, CBLN4, PLCD4, SMAD2, PTPRN, ADPGK, TKT, ERBB2, SARS1, DDX24, MCF2L2, ATM, CCAR1, CHMP1A, SRSF8, SUPT3H, RPS18, PRRG3, HCAR1, EPHA1, NEDD9, CCND3, AP4S1, CAPN15, LYST, SCYGR1, CLEC7A, SAFB2, ALK, SOX10, RPL8, CKB, GUCA1A, TMEM87A, CCN5, POTEI, FAM171A2, AKAP9, MAZ, OGDH, NPM1, WNT10A, CAMSAP1, IKZF3, METTL2B, ABCC10, WWOX, KCTD20, ELAPOR1, MAN2B1, VMP1, TMBIM6, BARX2, YWHAZ, UGCG, TSPAN14, EDNRA, SPRED3, SRR, ZKSCAN1, AARS2, GLDN, NPTX2, NUCLEOLIN, CCDC63, DNAJC22, SKP1, DAP3, WWTR1, PRICKLE2, PRPF3, EIF4E2, MATN2, ADAM22, HNRNPD, PMS2, ANKRD44, PLGLB1, ZNF493, RAD21, PLCXD1, NFIX, NUTM1, ULK1, IQCK, TACR1, HOXC6, ADAM8, VEPH1, ISG20L2, TIMP3, SPG7, LAMP2, MOCOS, HAPLN4, G6PD, COX5B, SLC7A10, CEACAM4, SLCO2B1, MARK3, LIMD2, TOP2B, AMZ2, INPP5F, ATXN3, AXDND1, RPS10, CCND1, NSD1, MAU2, SENP6, SYT15, MICALL2, MED12, MSH6, AP3S1, B3GNT9, GNAS, ELOVL4, EIF4B, ANKRD13A, HERC4, SH3RF3, IRF2BPL, CACNG5, SLC25A5, ETFB, PTMS, HNRNPA1, USP32, UBXN4, ZFTRAF1, EIF3G, ICOSLG, SPNS3, PABPN1, P3H4, THBS2, AMT, SLC25A51, PKIB, ZNF207, AKT1, PAICS, LGALS3, GRIN3B, ZUP1
